Paper: PMC8961155
Gene lists read by software from the paper's tables and supplementary files (Rummagene). Names were converted to human gene symbols, whatever the organism studied; row order is not kept.

Column: jitc-2021-003420supp001.xlsx-Table_S3-Unnamed_4
Genes (580): A2M, A4GNT, ABCA13, ABCE1, ABHD8, ABI3BP, ABR, ACKR3, ACOXL, ACTL6A, ADAM12, ADCYAP1R1, ADD1, ADGRB1, ADGRV1, AFM, AFP, AGAP1, AHNAK, AIFM3, AKAP13, AKR1B15, AKR1E2, AKR7L, AKT3, ANGPT2, ANK1, ANK3, ANKRD11, ANKRD13B, ANKRD28, ANKS6, ANXA11, AP2B1, APBB2, APLF, APP, AQP5, ARFGEF3, ARHGAP12, ARHGAP24, ARID5B, ARL4C, ARL6IP5, ARNT2, ARSI, ARSK, ASAP2, ASIC4, ATCAY, ATXN2, AUTS2, BAALC, BAG2, BAG4, BAHCC1, BCAS3, BDH1, BHLHE22, BICD2, BIVM-ERCC5, BMP7, BMPR1B, BNIP3, BRME1, BTC, BZW2, C10orf105, C1orf115, C6orf52, C9orf72, CACNA2D3, CAMK2D, CAMK2G, CAMK4, CAMTA1, CAP1, CAPZB, CARD11, CASP8, CATSPERT, CC2D2A, CCDC190, CCDC60, CCDC73, CCL26, CCN2, CCNJL, CD247, CD86, CDC73, CDH12, CDHR3, CECR2, CELF1, CELSR1, CEP85L, CFAP251, CFAP97D1, CFDP1, CHD1L, CHST3, CLDN11, CLDND2, CLEC2D, CLEC5A, CLSTN1, CMSS1, CNN1, COBL, COG2, COL14A1, COL17A1, COL18A1, COL4A1, COL4A2, CPEB3, CPLANE2, CPQ, CREBL2, CREBZF, CTIF, CYP1B1, CYP2E1, CYTIP, DAB1, DBX1, DDAH2, DDR2, DDX17, DEMA1, DEPTOR, DGUOK, DIO3, DISP1, DLG4, DLGAP1, DNAI2, DNAJC6, DNER, DPYSL3, DRD4, DUOX1, DYNC1I1, ECE2, EDARADD, EED, EFNA2, EGLN3, EIF3E, ELF2, ELL, ELMO1, EML6, EMX1, EMX2, EN1, ENDOD1, ENTPD1, EPAS1, EPB41, EPDR1, EPHA10, EPHA6, ERAP2, ERG, ESRRG, ETV5, ETV7, EVI2B, EYA4, FAABTP, FAM110C, FAM168A, FAM43A, FAM53B, FAM53C, FARP1, FASTKD4, FAXC, FBLIM1, FBXL13, FBXO11, FCAR, FEN1, FERMT2, FEZF1, FGF10, FGF12, FGF19, FHAD1, FHDC1, FHIP1A, FLI1, FOSL2, FOXI3, FOXQ1, FRAS1, FREM3, FRMD3, FYN, GAD1, GALK2, GALNT10, GALNT18, GDF7, GFRA1, GFRA2, GHSR, GLE1, GLI2, GLRB, GLYATL2, GMDS, GNA14, GORAB, GPC6, GPN1, GPR141, GPR149, GPR6, GPR63, GPRIN3, GRB10, GREB1L, GRIA1, GRIK3, GRM3, GRM5, GRM8, GSC2, GSX1, GTF2F2, GTF2IRD1, H2BC12, H4C6, HDAC5, HDHD3, HEBP1, HEG1, HFM1, HHAT, HHEX, HIVEP2, HLA-E, HMCN1, HNF1B, HOXA10, HOXA13, HOXB4, HOXC10, HPCAL1, HPSE2, ICA1, IFI16, IFIT3, IGF1R, IKZF1, IL17D, IL1RAP, IL2RA, INO80B, INPP5B, ITGB6, KCNA3, KCNAB1, KCNC3, KCNH5, KCNJ6, KCTD11, KDM2B, KIAA1217, KIF26A, KIFC1, KLF6, KLHL2, KRTAP13-1, KRTAP19-1, LAMA3, LARGE1, LDB2, LDLRAD4, LEMD2, LGALS4, LHX2, LHX5, LHX6, LIN54, LPAR6, LPIN1, LRIT1, LRP5, LRRC27, LRRC43, LRRC8D, LTBP1, MAGEF1, MAP3K1, MAP3K4, MAP3K7CL, MAP4K5, MAP6, MAP9, MAPK10, MAPKAPK3, MBNL2, MCF2L2, MCHR2, MCL1, MCOLN1, MDFIC, MET, MGAT4C, MIPOL1, MLH1, MME, MMP16, MORF4L1, MRPL55, MRPS11, MTA2, MTCL1, MTDH, MTERF1, MTLN, MTOR, MTSS1, MYBPC1, MYEF2, MYLK, MYOM2, NAP1L4, NBEA, NCAN, NCOA1, NDRG4, NEBL, NECTIN3, NET1, NFE2L3, NFIB, NFKBIZ, NFXL1, NHLH2, NIPA1, NKAIN2, NKAIN3, NLGN1, NLRC5, NMBR, NME7, NNT, NOL10, NOX4, NPHP1, NR2F2, NR3C1, NR5A2, NRBP1, NRP2, NSRP1, NT5C1A, NTNG1, NTNG2, NTRK3, NUBP1, NUDT8, NWD1, NXPE3, OAZ1, OBI1, OGDHL, OR13C8, ORMDL3, OTOL1, OTP, OTULINL, OVGP1, P3H4, PABPC3, PALS1, PARP9, PASK, PAX5, PAX7, PAX9, PCDHB16, PDE4D, PDGFB, PDHX, PDZD8, PEX14, PGM3, PHC2, PHF12, PIF1, PIP5K1B, PITPNC1, PITPNM2, PIWIL4, PLA2G4A, PLAAT5, PLCXD2, PLD1, PLPPR5, POLB, POLM, PON3, POU3F2, POU3F3, POU6F2, PPP1R1B, PPP1R1C, PPT1, PRAC2, PRDM16, PRKCI, PRKD2, PRRT1, PRTFDC1, PRUNE2, PTGER4, PTP4A2, PTPN5, PTPRU, PXYLP1, PYGO1, RAB1B, RALGAPA2, RAPGEF1, RASGRF1, RASGRP1, RASSF2, RB1CC1, RBFOX3, RBMS3, RBP1, REEP3, RFX4, RHOJ, RIMS2, RIMS3, RNF14, ROBO2, RPAP1, RPAP3, RPH3AL, RPTOR, RSPO2, SAMD3, SCARF2, SCHIP1, SCML4, SCYL1, SEC11A, SECISBP2, SEMA3C, SENP8, SERPINB7, SERPING1, SERPINI2, SERTM1, SFMBT2, SHC3, SIK3, SIL1, SLC13A1, SLC16A12, SLC1A5, SLC24A4, SLC25A33, SLC30A8, SLC35G2, SLC39A14, SLC66A3, SLC6A5, SLC9A9, SLCO1A2, SMIM43, SMTNL2, SMURF2, SNRPF, SNX30, SORBS1, SOX1, SPATA16, SPIB, SPINK13, SPOP, SPSB4, SSBP2, ST3GAL6, ST6GAL2, ST7L, STK10, STK3, STK31, STRADB, STRBP, STXBP4, SUB1, SUGCT, SUN1, TACC2, TACR1, TAMALIN, TAOK3, TBC1D20, TBC1D30, TBX1, TCF12, TCF7, TCP11, TEAD1, TENM4, TENT4B, TENT5A, TFAP2A, TFPI2, THADA, THEM5, THEMIS, TIGIT, TLL1, TLN2, TM2D2, TMEM182, TMEM51, TMEM8B, TMX2, TNC, TNFAIP3, TNIK, TNK2, TNRC18, TOR4A, TPBGL, TPD52L1, TPRG1, TRIM13, TRIM61, TRIQK, TRMT1L, TRPC6, TRPV2, TSPEAR, TTC21B, TTLL8, UNC13A, UNC5A, UPP1, USP2, USP24, USP37, UST, UTF1, VIM, VIPAS39, VIT, VTI1A, WDR49, WDR62, WDR70, WIF1, WIPF1, WNT2, WNT3A, WNT7B, WWOX, YPEL2, ZAN, ZBTB18, ZBTB20, ZC3H12A, ZC3HAV1, ZCCHC7, ZEB2, ZKSCAN4, ZMPSTE24, ZNF354B

Column: jitc-2021-003420supp001.xlsx-Table_S5-Supplementary_Table_S5_Genes_and_molecular_pathways_affected_by_methylation_differences_between_responders_and_non-responders_to_ICI
Genes (58): AFP, AKT3, ANGPT2, ARNT2, BMP7, BMPR1B, CACNA2D3, CAMK2D, CAMK2G, CASP8, COL4A1, COL4A2, DLG4, EFNA2, EGLN3, EPAS1, EPHA6, FGF10, FGF19, FYN, GDF7, GLI2, IGF1R, IL1RAP, IL2RA, LAMA3, LPAR6, LRP5, MAP3K1, MAP3K4, MAPK10, MAPKAPK3, MET, MLH1, MTOR, NCOA1, NTNG1, NTNG2, PALS1, PDGFB, PLA2G4A, PLD1, PRKCI, PTGER4, PTPN5, RASGRF1, RASGRP1, ROBO2, SEMA3C, STK3, TAOK3, TCF7, TEAD1, TRPC6, UNC5A, WNT2, WNT3A, WNT7B
